Paper: PMC10987549 (part 2 of 13)
Gene lists read by software from the paper's tables and supplementary files (Rummagene). Names were converted to human gene symbols, whatever the organism studied; row order is not kept.

Column: 41467_2024_46540_MOESM7_ESM.xlsx-T5-gene_1
Genes (286): MRPS6 CRIP1 FUT7 TENT5C CD3D PFN1 EIF3E GTF2H5 XBP1 CAPN2 CYSTM1 ANP32B ATP5MC2 SELENOW IL2RG MBP CYC1 DAD1 NBAS LDHA ITM2B AHNAK KDSR DEK FXYD2 RGCC TMEM160 COX8A SUB1 KRAS ZYX BUB3 PPP3CC PDIA3 MCUB FXYD7 TXN SELENOH TIMM17B S100A6 RNF187 MT2A CXCR4 CCL4 TGFBR2 GAPDH SLC25A3 HLA-B CST3 KTN1 HIGD1A SLBP EMP3 CD47 PHPT1 MAGOH VPS29 GUK1 URM1 ARL6IP5 NDUFA12 CLIC1 PSMA2 H4C3 HOPX ATP1A1 WDR83OS MYL12A KLRC2 RAC2 HINT1 LAPTM5 CORO1B PPIA DAZAP2 MRPL41 JUND CLU CHCHD10 S100A11 TMSB10 TMSB4X VAMP8 LTB CD151 FKBP1A RBM17 ALOX5AP SSU72 B3GNT2 COX7A2 SEC11A LGALS1 B2M DUSP1 POMP IGFLR1 IFITM2 TOMM6 EIF3K GADD45B PSMB6 CFL1 SEC61B CKLF GADD45GIP1 HMGN2 TNFRSF1B H2AZ2 H3-3B MCL1 ATP5MC3 JAK1 C1orf162 FOSB HSPB1 ZFP36L2 FAAP20 SOCS1 VPS28 LMNA ENY2 SEC61G MYL12B COX6B1 CHCHD5 CD82 CIAO2A CSRNP1 XCL1 COX5A SH3BGRL3 MIF DNAJC1 TNFRSF4 CD74 HSPA1A MAP1LC3B NFE2L2 PHLDA1 ACTB JAML LRRFIP1 RNASEK MYL6 ACTG1 RAC1 TNFSF10 TSC22D3 RGS1 EGR1 GZMK STUB1 CIB1 RALGAPA1 GLIPR2 ARPC4 NDFIP1 FTH1 SAP18 CD9 SOD1 TIMP1 KDELR2 TMX4 RAB5IF COTL1 IFITM1 CNIH1 PSIP1 ZNF683 UQCRFS1 ATP5F1D GPR171 BANF1 ESD NICOL1 MZT2A TNFAIP3 ZNF331 IL32 CD63 RANBP1 DUSP2 RORA PRELID1 CLTB PTMS ERH JUNB SERF2 CD52 ATP5PF YBX1 ANXA11 THEMIS KLF3 NR4A2 BTG2 MRPL13 GOLGA4 RBM8A CCDC85B SMCHD1 SRSF9 PSMA6 NCOR1 S100A4 ID3 METTL9 MZT2B GRB2 UQCRH NFKBIA ACOT7 GNB2 PPM1G TPI1 MT1E PRDX1 U2AF1L4 S100A10 VIM BTG1 ZFP36 GLUD1 GCHFR PIM3 NSD3 TSPO ATP6V0C COX6A1 HLA-DRB5 TRADD RACK1 UBA52 RCSD1 ZFAND1 PGK1 SERP1 COMMD8 HCFC1R1 HMGN1 HSPA1B TMEM167A MGST3 PYURF LAMP1 LSM7 IFITM3 MTCH1 NDUFV2 SUN2 SUMO1 ATF3 RSL24D1 COX7B CSTB NDUFS8 PFDN2 H2AZ1 PSMA4 PSMB3 PLP2 UBB BTG3 TXNDC9 NDUFS5 CAPG SUMO2 ITSN2 FXYD5 HPGD R3HDM4 CDC42EP3 EIF4A3 PNPLA2 IDH2 SRP14 RNF181 SNRPD3 KLRC4 NFKBIZ COX7A2L LAMTOR3 DYNLL1

Column: 41467_2024_46540_MOESM7_ESM.xlsx-T5-gene_2
Genes (58): ZYX GNB2 GEM ATP5F1D LRRFIP1 UBC HLA-DQB1 CD96 HSPA1B DUSP2 SLC38A2 HSPA8 LDHA IGFLR1 ZNF683 FUS MAP1LC3B GADD45B HSP90AA1 COTL1 ZFP36L2 FOS MZT2A CD74 PFN1 FTH1 HSP90AB1 TLE5 H4C3 XCL2 FXYD7 SMDT1 NICOL1 NFKBIA TIMP1 RAC1 CYBA TXNIP ITM2B GZMK HSPA1A NUCLEOLIN YWHAZ PTPRCAP CD9 DNAJB6 HLA-DRB5 HSPH1 COX5A CD69 IFITM1 CDC42 SRSF2 PRDX1 DUSP1 CTSW FXYD2 SKP1

Column: 41467_2024_46540_MOESM7_ESM.xlsx-T5-gene_3
Genes (41): GMFG LMNA TYMP CALML3 TMSB10 TNFAIP3 ITM2B CD99 STAT1 SBSN NDUFC2 CD52 SERF2 NFKBIZ FTL CITED2 S100A8 HLA-DRB5 HLA-DQB1 HLA-C OAZ1 ICAM3 KLRG1 CLIC1 HLA-B SPRR1B GEM NFKBIA UBB TRIR EMP3 CALML5 LIME1 HLA-DRB1 CD37 CSTA CAPG FABP5 EIF3K LAMTOR4 IFI27

Column: 41467_2024_46540_MOESM7_ESM.xlsx-T6-gene_1
Genes (31): PPM1G ITM2B LGALS3 NFKBIA AHNAK HMGN1 LMNA FTH1 RGCC RNPS1 ID3 JUNB PFN1 POLR2K DUSP2 TNFRSF18 RAC1 UBASH3A COTL1 CLASP1 PRDX1 COX5A ATP5F1D RASSF7 PIM3 NICOL1 ZFP36L2 CCDC85B PRELID1 ZFP36 URM1

Column: 41467_2024_46540_MOESM7_ESM.xlsx-T6-gene_2
Genes (7): COTL1 PFN1 TNFRSF18 MZT2B ATP5F1D SNX9 HSP90AB1

Column: 41467_2024_46540_MOESM7_ESM.xlsx-T6-gene_3
Genes (6): HLA-B CAPG GNLY ITM2A LAMTOR5 NFKBIA

Column: 41467_2024_46540_MOESM7_ESM.xlsx-Tpro-gene
Genes (104): CRTAP IL10 PLEKHF2 LY86 PKIB OTULINL FCER1A TXNIP LYN FAM50A KLRC3 PLEKHO1 FCER1G TCEA3 RAB31 CCL4 MT2A GZMK PLAU GFER EI24 LGALS2 LBH SMURF2 NR2C2 HNMT CACNA2D4 CFP NLRP3 MPEG1 CSF1R SPI1 ZNF800 AIF1 CD86 HPSE MSL2 HCK PID1 CCDC71L MNDA RASSF4 SYK TRIM44 IFNG TGFBR2 FCN1 IRF8 TMEM25 LAT2 CXCR3 CCL3 KCTD18 STOM MXI1 NCF2 FCGR2B IGSF6 RIN3 CD1C TTC7A TOR3A DMWD DCD CLEC7A UBN1 GET4 CCL5 CLEC10A PHACTR1 RGL2 LST1 CMTM7 IGFBP7 CPVL NAPRT CD93 ALCAM FCGR2A SLC44A1 BRI3BP CRYL1 KIFC2 CACUL1 PLBD1 RNF130 CD163 MS4A6A RIC1 PLEK MYO1E TYROBP HYI DIXDC1 FHL3 CD302 PLD4 RNF115 MEF2C CD68 FCGRT C8orf88 CDT1 MAP3K3

Column: 41467_2024_46540_MOESM7_ESM.xlsx-Tpro-gene_1
Genes (473): DERL2 SOD1 BRD9 MAD2L1 DAD1 PSIP1 SLC4A7 TMSB4X HMGN1 CMTM7 TNFAIP3 TENT5C TRAPPC4 RBX1 TPM4 AGPS COA1 ACAP2 SIGMAR1 ABCG1 JKAMP SRSF4 RAN VOPP1 FRG1 LAMP1 SEC61B PARVB NDFIP1 KLF6 MRPS34 RAB11A CST3 CRELD2 MRPS31 MAP7D1 MAGOHB RAB5IF SURF1 FAM174C GMDS RNF7 GOSR1 CRIPT NCOR1 PPIA IQGAP1 USP14 CALM2 ABHD14A NOP10 LRRFIP1 MDH1 DNAJC1 H2AZ2 HIKESHI EIF4E RBM8A NSD3 CD74 SERF2 POLR2A ANP32B CLTB PMF1 GET4 ZFAND2A DUSP2 ADAR SEPTIN7 GLUD1 ATP5PB ATP5MG LRRFIP2 NTAN1 MYL12B SRD5A3 MTCH1 UBB PSMA2 SOCS1 SF3A1 IFNAR2 ITGB2 NDUFAF8 BTG3 LRPPRC NT5C NICOL1 TMX4 RRP1B TAF10 NENF CIAO2A POLR2I EIF4A3 DAZAP2 TMEM50A PFDN4 RBM17 SMIM7 JUNB PSMA4 ZNF511 ABT1 EBPL RAB4A CD53 GNB2 REEP3 CDC40 CDC42 NUDT8 HSPA1A ATF3 TXNL4A AGPAT2 CKLF PREP LSM1 EHD4 COMTD1 CUL4A LSM2 P4HB C12orf75 IL32 FLNA VPS29 YWHAQ SNRPG HSPE1 MCL1 RNASEK SRRM2 PPM1M IFITM1 CHRAC1 PPP2R3C UHRF1 ESD RPA3 ARHGAP4 UQCRH MMADHC YWHAH LIMA1 RCSD1 ZNF331 VMP1 CCDC85B OARD1 ATP5F1D PSMA3 RANBP1 CRYZ LSM6 FOSB CHCHD10 ACADVL PPM1G MRPS6 CBX3 POMP TMBIM4 CKS1B NCBP2 NSMCE4A NIFK PTMS ADAM19 MZT2A H3-3B TMBIM1 ID3 ZNF580 NDC80 PTPRCAP NFKBIZ CCND3 ZYX HSPA1B SUB1 CYC1 METTL9 CIRBP RGCC EMP3 COXFA4 PWP1 HMGA1 TXNDC17 UBE2S SRSF3 EIF5A H4C3 ETS2 DGUOK MBP H2AC21 BTG2 JTB ATP5MC3 RALY SUMO2 LAPTM4A ZBTB1 AFG3L2 ACTN4 ZDHHC24 IFITM2 PTGES3 ARPC5 NUP37 EMC8 HLA-C PSMD7 EPN1 MPST ATP6V1G1 SARAF PDCD2 OSTC ANXA11 MCUB ARL5A COTL1 POLDIP2 MRPL36 SEC11A HSF1 NFE2L2 CHTF8 TNFRSF18 MRPL41 SH2D2A TUBGCP3 IL2RA VPS4A CNIH4 CDT1 ATP6V0C LAGE3 RCN2 COX5A KDSR BUB3 NDUFA11 FPGS LSP1 WDR83OS STMP1 DDX17 PFN1 SERP1 PPP3CC UBE2N TRIM59 ATP6V0E1 UQCRFS1 ARLN SLBP YBX1 ZPR1 UBE2G1 TSC22D3 GRB2 CSRNP1 HSBP1 RNF187 CALM3 LSM5 PPIL3 H3C2 KDELR2 H2AC11 CD99 PRDX1 RB1 SPPL2A TYMS GPI N4BP2L2 ITM2B EPB41 PDIA3 RNF115 B2M COX8A ZFP36L2 POLR2F ATP1B3 SVIP PSMG2 PPDPF KRT7 HLA-B ELOC NINJ2 PSMB1 TOMM6 IL6ST INSIG1 H2AZ1 PPIF CAMK4 RNPC3 DESI2 BANF1 TTC39C TMEM160 DDX5 NAAA NDUFC2 SH3BGRL3 VIM NDUFS5 ATP5MC2 PIM1 H2AC13 IDH2 XBP1 MYH9 COX7A2L COX6A1 NEDD8 TMEM167A HNRNPU LSM8 SAC3D1 AREG SPCS1 TIPARP RAC1 TXN PFDN2 AP1S2 TOMM40 ERH H1-4 MSRA HSP90AA1 MRPL17 AHNAK CAPZA1 THEM4 PRXL2C MSN VBP1 NAP1L1 GADD45GIP1 CALR GTF3A EIF2AK1 JAK1 R3HDM4 SLC2A3 HMGB1 BATF TNFSF14 DUSP4 CAPN2 ABRACL ELAVL1 PHLDA1 CD55 SRSF9 FAU APP JPT1 SLC25A39 FAAP20 SLC25A1 TNFSF10 BTF3L4 CMTM3 HINT1 ARMC10 TRAPPC5 FDX1 TMSB10 PCLAF VAMP8 GCSH UBE2J2 SNX3 ZFP36 SF3B5 ILKAP OCIAD1 MAP1LC3B PNPLA2 BAG1 MZT2B HEBP1 GTF2A2 SAP18 HAGH COX6B1 URM1 OAZ1 DDT ARF5 TAF7 NDFIP2 CD47 DEK PRELID1 SF3B6 PSME3IP1 IFT25 FTH1 PTGER4 YWHAZ ENY2 POLR2K SEC61G ATP5MJ PGLS HLA-DRB5 GUK1 ID2 DPP7 ATP1A1 GNPTG UBE2K STMN1 PSMB3 UBA52 C1QBP TBCA ADAM15 PHF5A TNFRSF1B MYL6 SHARPIN SMCHD1 KTN1 FAM50A H3C3 BOP1 AKR7A2 STUB1 NFKBIA ARL6IP5 TESC SPTSSA PYURF PIM3 RELB SKP1 ZNG1A SMARCB1 MAP2K3 VCP EIF3K C12orf57 TRAP1 PITHD1 SYPL1 CTNNBIP1 LMNA HMG20B EEF2 USP22 ABHD12 NDUFB3 ARL6IP4 S100A11 B3GNT2 DYNLL1 GOLT1B NUCKS1

Column: 41467_2024_46540_MOESM7_ESM.xlsx-Tpro-gene_2
Genes (274): PRKX ARL6IP4 CLEC2B TMEM160 MLEC HNRNPA2B1 CDC42 GNB2 TLE5 MZT2B SOCS1 LIME1 CD101 FMNL1 TYMS PPDPF GUK1 SNX3 PDCD2 PFN1 AP1S2 PIM3 MAP7D1 ANKLE2 TAGLN2 RNF126 LCP1 TRIR SLC25A1 CANX TSC22D3 LAMP1 KDELR2 SSR4 H2AZ2 TNFRSF25 PTMS KDSR ACAP2 PPM1G EPN1 ARMC10 MYDGF SERP1 AKR7A2 COTL1 NUCLEOLIN JUND MAP1LC3B PDE3B HYI NICOL1 YBX3 FNTA MCUB CCR10 CDIPT DPP7 ABCG1 ATP6V0C PTOV1 CD3E RELB GNAS PCSK1N ABHD12 ANP32B SLC7A5 RAB4A SOCS3 RAC1 NDUFB10 HSPD1 B3GNT2 GRSF1 FDX1 AGPAT2 TSPAN5 EBPL UBE2B GCSH NDFIP1 ITM2B NEK7 GZMA CISD3 ANXA11 METTL9 CD7 EIF3F ACTR3 HERPUD1 SRSF2 MTCH1 JTB ARF5 TPM3 TXNL4A GADD45GIP1 SEPTIN7 TTC39C GZMB CENPA CDT1 MRPL57 CCDC85B ABI3 RGCC YBX1 NENF R3HDM4 COX5A PSIP1 ATP5F1E FKBP8 NT5C MCUR1 KRAS DUSP1 CD69 PNPLA2 ZFP36 HNRNPU MZT2A PYCARD PRELID1 MBP UBE2D2 CRELD2 ATF3 NDUFAF8 MAF1 CD52 CTNNBIP1 TGFBR2 BTG2 CD8B NPM1 HSPA1B CD27 RBM17 DNAJC1 HCST FAM174C HSP90AA1 CHCHD10 CFD CD8A BAG1 CD99 S1PR4 NTAN1 CCND3 AREG SIRT7 PBX4 BCL7C ORAI1 ATP5F1D FUS C15orf61 SMC1A TMUB1 ISG20 MYH9 TRAPPC5 TUBB NAPRT UBE2J2 BAX GLUD1 HNRNPK SRSF9 TOMM40 NDUFA1 YWHAZ MMP24OS EGR1 SLX9 PRXL2C USP22 EIF4A3 RAP2B CAP1 TAF10 NPDC1 STUB1 GRK6 RNF187 XBP1 PHLDA1 MSRA HMGN1 NONO RAD21 BCL3 RCN2 NFKBIZ MPST FTH1 TGFB1 CD55 RGS1 PIM1 SNX9 NSD3 PTPRCAP RANBP1 HSPA1A SH3BGRL3 ID2 POLDIP2 RNF11 HLA-DRB5 COMMD7 TNFRSF18 TESC RNASET2 GSTM1 TACSTD2 RNF145 HSP90AB1 SAC3D1 NFATC2 MAP2K3 IDH2 CLTB OST4 SURF1 MIB2 EMC8 ZFAND5 PPP4C CMTM3 CERK NFKBIA BCL7B GNG5 TMEM245 FAM50A SUN2 BID ZFP36L2 PKM DUSP2 YWHAH HSPA8 CEBPB C1QBP PCBP1 LRRFIP1 NKG7 FAAP20 ZYX ELAVL1 CMTM7 G3BP1 CYBA RAB5IF UBE2S HSPB1 GMDS MRPL41 C12orf75 CYC1 HAGH JUNB PNRC1 UQCRFS1 CST7 CAMK1 SLBP BTG1 CALM1

Column: 41467_2024_46540_MOESM7_ESM.xlsx-Tpro-gene_3
Genes (369): SOD1 HNRNPM TMSB10 CAMTA1 HSP90AB1 SF3B5 NONO DCTN3 HNRNPK TXN DRAP1 LSP1 PSMG2 TPM4 ACTN4 POLR2A DHRS4L2 LGALS1 MRPL51 KHDRBS1 DDT PPM1G SYNC PCLAF H2AC21 HINT1 UGP2 ATP6V0E1 MRPL33 H3C3 COX8A EMC7 GZMB POLR3K KLRK1 ELOC ALOX5AP DDX3X UBL5 TIGIT PNKD VAMP8 SPTAN1 MTA2 P4HB PDIA3 TMEM59 PSMA2 CARHSP1 SCAND1 COX17 LMNB1 CKS2 EXOSC1 ATP6V1G1 GNLY RBM8A COX5A DAZAP2 PHF5A SERF2 ANXA4 CWC15 NDUFB2 PPIG BLOC1S1 TPRKB SMC1A SERPINB4 H3-3A C12orf57 PRDX1 RAC1 BATF ATP5MC1 NPC2 TYMS CAPG ERGIC2 TPGS1 UFC1 MSN CIAO2B UQCR10 MCM2 EMP3 IFITM1 SUMO2 MRPL57 NUCLEOLIN IFT25 ANXA6 NDUFB3 TMEM258 OCIAD2 YBX1 NUCKS1 GSTM1 TAF15 DEK TNFSF10 SEPTIN9 DERL2 GNAS B2M CSTB TMEM50A NCOR2 H2AC11 H2AC13 TIMP1 JKAMP ATP5MK VPS29 PSMB1 COXFA4 ARL6IP5 MTHFD1 BTG1 CSF2 LSM5 ANAPC11 GDI2 MSH6 EVI2A EIF4G2 ATL3 TNFAIP3 SNRPG EIF4G1 NDUFB4 BANF1 TSTD1 TMSB4X ATP6V1F TNFSF14 MPC2 PFN1 PET100 ABI3 EAPP CD74 PPIA FAU EZR SUB1 CKLF NEDD8 POLR2F ANAPC16 BRD2 SF3B6 NUCB2 CD8B RBX1 NOSIP HMGB1 H3-3B SEC11A NQO2 MOB4 NDUFB7 SNRNP200 BAX N4BP2L2 ISG20 GTF2A2 DAD1 CBX3 SPCS2 RNF7 IL32 DYNLRB1 TXNIP ARPC3 DDB1 MAGOH IQGAP1 VCP OAZ1 HIGD2A SSR2 SRGN MYH9 SMIM26 COX6C CD53 CD7 ATP5MJ CSDE1 ATP5IF1 NDUFB6 AHNAK PSMB3 TRIR NDUFC2 FMNL1 PRDX2 REXO2 NDUFA11 MT2A CKS1B MYL6 TERF2IP GOLPH3 HNRNPA2B1 ESYT1 SEM1 ID2 NDUFA12 NOP53 HSPB1 GTF3A SELENOW CD3E ANP32B HNRNPU GNG5 MRPL18 HSPA8 LRRFIP1 PHPT1 GPI GBP1 HLA-B SNRNP25 TMUB1 GADD45B ABRACL S100A10 COX7B COX7A2 API5 LEPROTL1 MCM3 TOMM6 ERH SEC61G PSMB9 EIF5A EEF2 PCBP1 RNASEK S100A11 RPA3 ATP5MC3 EIF4H YWHAH SEC61B SPCS1 ITM2A CLEC2B HCST MRPS21 H1-10 KRTCAP2 TRMT112 GABARAP ENY2 ATP5MC2 BRK1 NFKBIA HLA-DRB5 NDUFA6 VIM PSMA7 LAT CYBA ARLN SCP2 H2AZ1 LCP1 PPP4C NDUFA13 POLR2K UHRF1 MICOS10 NDUFS5 LSM2 MAP4 PFDN5 UBA52 CRIPT LSM6 PRPF8 TNFRSF4 LAPTM5 UQCRH UBB CD37 TRAP1 EIF3K CALM2 HSPE1 CENPX HMGN2 WDR83OS SF3A1 ACTB COX14 NKG7 COX6A1 NUDT1 PSMA3 POMP HNRNPA3 LTB CD3D CALR CNIH4 IFITM2 SMDT1 LSM8 SLC2A3 TIPARP TRAPPC1 NOP10 ARL2 LRRFIP2 DDX5 HSBP1 STMP1 CD8A FLNA C19orf53 IFITM3 INCENP SELENOH PNRC1 CST7 LRPPRC MTLN PWP1 NDUFA1 GMFG DYNLL1 CANX SAP18 PFDN2 RSRP1 SNRPC CIRBP MYL12B LAMTOR1 ANXA5 RAB11A TBCA BOLA3 NDUFA2 DGUOK LAMTOR4 SH3BGRL3 LAPTM4A DUSP1 SSR4 CTSC HLA-C H1-4 PKM NDUFA7 COX6B1 SIT1 POLR2I DUSP2 ATP5MG CENPW LMNA ARPC5 GZMA

Column: 41467_2024_46540_MOESM7_ESM.xlsx-NK-gene
Genes (71): DSG1 PRKCH FCGR3A ABI1 CALML5 ADGRG1 SYNE1 HSP90AA1 CD48 PLEK TSPAN14 MAPRE2 CRIP1 RASA3 IGFBP5 HLA-C SBSN CEP78 RAB37 BIN2 S100A11 HSPA5 AGTPBP1 KLF3 SP100 FCRL6 TFDP2 ZEB2 PPP2R5A CDC42EP3 ZNF296 MBNL1 RNF149 DOK2 CX3CR1 ARHGEF3 ATG4D RBL2 ZC3HAV1 LYPD3 FASLG IVNS1ABP KLRC3 ADD3 SPATA13 PYHIN1 CCL4 KLF2 CCND3 SLC20A1 RBM25 FGFBP2 SSH2 LMNA CCDC80 HSPA8 ENC1 PRSS23 PTPRA SEL1L MBP LITAF DSC3 EIF5 GFOD1 NR4A2 LBH FHL3 SAMD9 IFI27 DNAJB6

Column: 41467_2024_46540_MOESM7_ESM.xlsx-NK-gene_1
Genes (15): HSPA1B NFKBIA PDIA3 ZFP36L2 HLA-C POLL DUSP2 MGST3 HSPA6 PFN1 ITM2B HLA-B FTH1 JAK1 ATP5F1D

Column: 41467_2024_46540_MOESM7_ESM.xlsx-NK-gene_3
Genes (6): FABP5 DOK2 LITAF CSTA TNFAIP3 CALML5

Column: 41467_2024_46540_MOESM7_ESM.xlsx-ILC-gene
Genes (25): NME4 NEB S100A11 NCR3 IL7R CADM1 VPS37B ANKRD37 PFDN5 RALGAPA1 TXNIP TPT1 CLEC3B EEF1G ACTB MDFIC ST3GAL1 BRD2 NR4A2 EEF1A1 EEF1D CHCHD10 CD9 NKG7 GZMB

Column: 41467_2024_46540_MOESM7_ESM.xlsx-ILC-gene_1
Genes (173): EMP3 RPA3 ARL6IP1 UBE2L3 ATP5MC1 KIR2DL4 BTG2 UBE2C ZFP36L2 CST6 SMC2 LAMP1 PRELID1 PSMD2 PSMA4 ANP32B SUMO2 CAPG SEC61G CKLF MAP3K8 DBI NR4A1 PSMB1 RARRES2 B2M H2AZ1 KRT81 SMC4 FBXW5 PGAM1 ENPP1 S100A11 PRDX3 CD55 NDUFS5 COXFA4L3 FOSB NDUFC2 CD69 PGK1 ING4 ITM2B FOS ATP5IF1 JAML PFN1 PSMA2 POP7 MRPL13 BUB3 H3-3A ESD DPM2 MRPL28 JUNB CDK1 TMSB10 AREG PRDX1 MRPL46 POMP TNFRSF18 HSBP1 PAM16 CCNB2 CAPZA1 ATP5F1D SNRPE PSMD4 MRPS6 TNFAIP3 SFXN1 DYNLL1 OCIAD1 PFDN1 BUD31 GZMB HMGN4 NFKBIA ATP5PF COX5A C1orf162 HMGB1 SEC13 CORO1B SS18L2 ARL6IP5 STMN1 DCXR TESC SRP9 NKG7 MRPL12 IFI16 KRT7 PIM3 HLTF FKBP1A SELENOH CYB5B NOP10 CFL1 CCDC85B UBE2T DUSP1 MRPL20 ATP5MC2 PPP5C LSM10 CDC123 SAP30BP ABCF1 DCPH1 SKP1 EMC6 JPT1 GNB2 BANF1 ATP6V1F CD9 DDT ATP5MC3 XBP1 AHNAK MRPS18C LSM6 CST3 TMSB4X TMED2 GLOD4 DUSP2 RAC1 PSMA3 CSRNP1 ZFP36 SNRPC RGCC ERH FTH1 ATP6V0E1 GNLY TSC22D3 YBX1 HMGB3 CKS1B SUB1 MYL6 CACYBP COA1 LRRFIP1 LMNA PTPN6 CIAO2A PRR13 RBM17 CDKN3 PTMS SUCLG1 DDA1 ACTB SH3BGRL3 TPX2 MRPS30 LSM5 RBM7 ARPC4 MRPL45 CTSC PGD KRT86 PPIA FXYD2

Column: 41467_2024_46540_MOESM7_ESM.xlsx-ILC-gene_2
Genes (25): CRISP3 PHLDA1 FOS CD70 TNFRSF18 LMNA RGCC RAC1 PTMS DUSP1 PRPF6 DUSP2 ATP5F1D ZFP36L2 PFN1 KLF6 B2M TNFAIP3 TSC22D3 PIM3 CRIP1 SQSTM1 TNFSF9 NFKBIA ACTA2

Column: 41467_2024_46540_MOESM7_ESM.xlsx-ILC-gene_3
Genes (9): LGALS1 CD151 GNLY CALML5 FTH1 KLK8 PFN1 ITM2B CST3

Column: 41467_2024_46540_MOESM7_ESM.xlsx-B-gene
Genes (18): KHDRBS2 ZBTB32 CLEC17A RGPD2 OTUD6B ITGAM IRS2 ALOX15 CCL4 CHPT1 USP6NL TSPAN7 ZNF354A CD48 MON1A DEF8 SP4 NIPAL3

Column: 41467_2024_46540_MOESM7_ESM.xlsx-B-gene_1
Genes (22): ALOX5AP SH3BGRL3 DUSP2 COX5A TYROBP MYL12A LTB TMSB10 PRELID1 ITM2B TXN PFN1 VAMP8 FTH1 ATP5F1D PLAC8 SERF2 FCER1G MYL6 NFKBIA PPIA XBP1

Column: 41467_2024_46540_MOESM7_ESM.xlsx-B-gene_2
Genes (5): TCL1A LRRC26 PFN1 ZDHHC16 PPP1R14B

Column: 41467_2024_46540_MOESM7_ESM.xlsx-B-gene_3
Genes (32): FKBP11 TCL1A SH3BGRL3 NIBAN3 SPIB PPP1R14B LAMP5 PTMA CLIC3 PLAC8 IRF7 FAU TCF4 HSP90AA1 CYB561A3 VAMP8 GZMB PRDX4 ALOX5AP H3-3B CORO1A FCER1G LTB TMSB10 UGCG TYROBP MYL12A NFKBIA ITM2B CCDC50 CD52 PPIA

Column: 41467_2024_46540_MOESM7_ESM.xlsx-LC-gene
Genes (115): PAQR6 NID1 PDGFA VWA7 ARHGAP39 ZNF844 PROX1 PARP3 ATP7B SPAG1 PAPLN RABGAP1 HMGCL OCSTAMP CAMK2G NR2F1 IPO11 ILDR2 SH3BP5L ACRBP ARHGAP29 JPH4 KRT31 CCN1 SMAD5 MTUS1 GPR155 VNN1 PGGHG ZWILCH CBX8 ZNF224 KLHL11 H2AC7 ADAMTS10 KLHL32 SAMTOR NALF1 RAPGEF5 H2BC14 OAF CDC14A ATXN7L1 HELB MYBPC2 POLE2 CAPN11 CHCHD6 ANO9 ALOX15 CCDC93 MADCAM1 LSMEM1 TMEM74B ADGRA2 ARAP3 ALDH1A2 LRP3 C16orf46 GPR153 ADRB3 PRDM2 DKK4 PPOX SULT1C4 LILRB2 ZNF675 ZFAND3 FLNB HOXA3 TTLL3 GPAT2 FLNC GIT1 GPR3 SH3RF3 CXCR2 ZNF470 HSPA2 MMRN1 FBXO32 HRCT1 CRACR2B ADAMTS2 CUL9 CTF1 SURF2 PKHD1L1 SEMA6D HPSE PCDHGB6 ACSM3 ZNF2 HDAC9 MITF DMGDH KCNA3 TSC22D2 CEACAM4 H3C1 SSBP3 IQCH ULK2 STON2 AFAP1L1 HOXA7 SCG3 TTC23 PLA1A TSPAN6 ARG2 CD200 SYNM NEMP2 ADRB2

Column: 41467_2024_46540_MOESM7_ESM.xlsx-LC-gene_1
Genes (79): CAMK1 SUB1 MZT2A ANXA1 CHCHD10 PFN1 FTH1 ZFP36 H2AZ2 CYC1 ACAP2 HMGN1 S100A11 GADD45GIP1 NDFIP1 PTMS COX5A SEC61B CMTM7 COTL1 CLTB C1QBP RAC1 TAMALIN PDIA3 FOS CD207 DUSP2 ANXA11 HSP90AB1 ITM2B ATP6V1G1 TMEM160 IL22RA2 JUN GUK1 NICOL1 GNB2 RANBP1 ANP32B UQCRFS1 CCDC85B LGALS1 TXN EMP3 ITSN2 NFKBIA PRDX1 FOSB MAP1LC3B PGLS CKLF ATF3 CD55 YBX1 ZFP36L2 SUMO2 RBM17 JUNB ARF5 CST3 PRELID1 ATP5F1D TACSTD2 CALHM6 HLA-DQB2 MYL12A COXFA4L3 PPM1G RGCC MZT2B NR4A1 CD302 OTULINL MTCH1 B2M NME4 NFKBID ALDH2

Column: 41467_2024_46540_MOESM7_ESM.xlsx-LC-gene_2
Genes (9): PFN1 TMEM219 PTMS TACSTD2 NFKBIA RAC1 HSP90AB1 HLA-DRB5 ITM2B

Column: 41467_2024_46540_MOESM7_ESM.xlsx-LC-gene_3
Genes (24): PRDX1 CKLF COXFA4L3 PDIA3 QPRT EMP3 LYZ IL22RA2 ITM2B NFKBIA HMGN1 ALDH2 TAMALIN COX5A LGALS1 CST3 FTH1 EIF5A ATF3 ATP5F1D HLA-DQB2 PEA15 MYL12A PFN1

Column: 41467_2024_46540_MOESM7_ESM.xlsx-DC1-gene
Genes (248): PLIN2 STX11 HLA-DQA1 FOLR2 INSIG1 MGAT1 RAB20 HLA-DRB1 DUSP2 SPRR1B BIRC3 HLA-DRB5 MGLL CCL4 OAS1 CXCL3 XBP1 TLR2 TMEM219 LITAF CCND2 IRF1 HLA-E LYN ATP1B1 SLAMF8 SNAPC1 IER3 LGALS1 GPR132 VPS37B C1QA GLA PAPSS2 CCR7 DEPTOR ABL2 CD163 HLA-DMA CD14 DSG1 BCL2A1 DOK2 BTG1 CXCL2 DSC3 GPR183 TNF SERTAD1 CDC42EP2 GEM SDS PNRC2 CD44 HLA-DQB2 FCER1A SELENOK ALOX5AP NFKBID FOS CYBA EPS8 HSPD1 ZFAND5 SERPINB5 CCL3L1 SDCBP CCL3 OLFM1 SSR2 MIF HSP90AB1 VIM LRIF1 VSIG4 CPVL C5AR1 SELENOP S100A10 MEF2C HSPB1 TIMP1 COXFA4L3 TYMP CCL17 GPAT3 CCRL2 HERPUD1 CD37 ALCAM CST3 CHORDC1 MMP9 ACTB PFN1 CREM FXYD5 FRMD4B CALML5 CHD1 DOCK8 FCGR2B SERF2 CDKN1A IFI27 NFKB1 CD55 MAP2K3 GADD45B G0S2 IL1RN NFE2L2 IL23A TNFAIP3 PPIA TRAF1 FOSB KLF4 ANXA2 ZC3H12A MSR1 S100A6 SELENOM WSB1 SOX4 MAP1LC3B NSUN6 PPP1R10 NACA MID1IP1 H2AX HSP90AA1 TOMM7 SH3BGRL3 CRIP1 CXCL8 PLD3 SBSN IL1B GTF2B GNG5 NR4A3 CARD16 TAGLN2 CKS2 BCL3 SOD2 MTSS1 NLRP3 IFNGR1 TPM3 TCEA3 HLA-DPB1 TMEM123 PHACTR1 TBC1D7 SBDS MYL6 TOR3A REL MAFF POLR1F BRD2 FCN1 CD83 GSN SLC3A2 SRGN TGIF1 STMN1 NFKBIZ SQSTM1 CFP TNFAIP2 SERPINB4 BST2 EIF4A3 DDX3X PABPC4 PLAUR NR4A2 GABARAPL2 CCL4L2 CD1E NCF4 NBPF26 FCGRT HDAC9 RBBP8 METTL21A DNAJA1 S100A11 JMJD6 GLRX PDGFB CFL1 PEBP1 ANXA1 TAGAP PKM RILPL2 HSPH1 EIF5 DNAJB6 UBB TXN RIPK2 IFI30 AVPI1 HLA-DPA1 CD302 TOB2 YWHAZ HLA-DRA CRIP2 LMNA ARL5B ETV3 IGFBP7 YME1L1 ICAM1 CDC42EP3 RACK1 SH3BP5 LDHA ARL4A CD74 SPI1 IL13RA1 NRROS EEF1B2 IL1R2 NINJ1 IRF8 PLEK ADAM19 ANKRD37 PPIF DDIT3 TSPAN4 ID2 H2AZ1 APOD ID3 A2M PTGER3 ACTG1 AP1S2

Column: 41467_2024_46540_MOESM7_ESM.xlsx-DC1-gene_1
Genes (993): IPO7 SEM1 ARL6IP4 HERPUD1 PLEK MMP9 FOSL2 SNX6 ALOX15 DNAJC8 GBP2 RIN3 PIK3R1 PEA15 CIITA RGS2 GAPDH HMGA1 CALHM6 RELB SSBP1 PLEC PNP ATP5F1E POLR2L PSMG2 ITSN2 GTF2A2 C19orf53 COX7A2 CAVIN3 SELENOW BANF1 PGLS GPR183 VPS37B PLIN3 PSMC1 PID1 MCL1 MTCH1 MARCKSL1 LSM3 DAZAP2 SNRPD1 ISCU GSTP1 TMEM167A RASGEF1B CAPZA2 CFLAR IL10RA ATP2B1 OXSR1 TNIP2 RAB11FIP1 CHLSN G0S2 IFT25 ETV3 NR4A3 LDHA RTN4 NFKB1 TSEN34 ZFP36 CYTIP S100A4 OSTF1 FCER1G TIMM17A HMOX1 ANP32B VEGFA FAM174C NDUFB8 EEA1 VSIG4 SAP18 SNRPD3 TRAPPC1 ATP5MJ PLD4 UQCR11 NME4 TLR2 TSC22D3 AOAH ORMDL2 ANXA1 IFI16 ARL6IP5 CSF2RA CALM2 HINT2 PARP14 ABCA1 ATF3 IL1RN LASP1 BAG1 CACUL1 NLRP3 ZNF267 WSB1 AKAP13 CST7 ATP1B1 KCTD20 AREG SDHC UBE2A SEC61B CIRBP PRRC2A S100B FRG1 HSPA1A LAMTOR1 MPST SLC4A7 MYH9 DDIT4 PAK2 YWHAZ FAU LSM1 QPCT PSENEN PABPC1 HSPD1 NOP53 JTB ANKLE2 AP1S2 U2AF1L4 ATP5MF PSMD11 JUP RANBP2 PTGS2 LSM5 HLA-DRB5 RAP1A PPDPF NDUFA12 LGALS1 MZT2A TMSB10 UFC1 TMEM50A SPG21 NIT2 BIRC3 RAB5IF TUBA1B NFKBIZ CCDC85B CCR1 HLA-C UBE2B MTMR14 CAST SSR4 MRPL20 BTG1 SERTAD2 CIB1 CST3 TMEM273 SQSTM1 POLR2F ATP1B3 HLA-B MAFF UQCRH PRMT9 EPSTI1 MRPL51 CD52 CHD1 RAB11A LAMTOR2 SRP19 AGTPBP1 MGST3 NINJ1 TXN PSMA5 MAP3K13 ZNF511 AFF4 FUOM JAK2 ZFP36L1 DERL2 RGS1 TALDO1 RSL24D1 NAPRT IL17RA COX4I1 CRIP1 GNG10 FKBP1A APP FIS1 BEST1 GPCPD1 GTF2H5 ACAP2 CSTB MYADM EIF4A3 B4GALT1 NUP98 XBP1 ACADVL MXD1 ZFP36L2 CYC1 CFD NDUFAF8 ANXA5 LGALS3 AP2S1 BHLHE40 NOP10 MSRA PYURF DYNLRB1 SPCS1 C5AR1 PSMB3 EIF3M PSMA3 IFITM2 ILF3 PDCL3 H1-0 ANO6 ATOX1 UBE2L3 RNF24 MBP GNA13 AIF1 ARPC5 CD1A REEP5 C11orf98 H2AZ2 BRI3 SUPT4H1 DDX5 GMFG RHOA RALGAPA1 C1QA SPAG9 CD36 NSD3 CHCHD10 DYNLL1 DAD1 PSMB6 TRAPPC2L CLTB RNASEK SBSN PHPT1 CDKN1B SLC43A2 EPN1 RHOG ZC3H12A LEPROTL1 CAMK1 CCDC167 ELOB ADIPOR1 UBA52 TOB2 PRKAR1A RNF7 TAGLN2 SF3A1 CD14 ARPIN DBI CAPZA1 LYN APMAP NDUFS8 TAGAP TRMT112 PSMA2 RELT MS4A7 CREG1 LMNA ARF5 PSMB1 WDR83OS COX7A2L HBEGF CXCL2 VPS13C DYNC1H1 TUBB ALDH2 PSIP1 HSPA5 H1-4 ZYX STX11 EIF3E COX8A ATP5MC1 SF1 UCP2 CNIH4 EMP3 ZNG1A JMJD1C FCGR2A EREG ATP5MC3 TOB1 ARPC3 CHD2 HSPE1 RHOC KRTCAP2 PSAP CHMP1B RNH1 SH3KBP1 PNRC1 ETV6 HSPB1 CAPN2 BZW1 DBNDD2 GRB2 CCND2 FCHSD2 HIGD1A NDUFB7 KDELR2 CCL4L2 HSF1 MTLN RBM8A ESD NFKBIA AKIRIN1 TGFBR2 VPS28 RANBP1 COX6B1 MSR1 GSTO1 APLP2 SUMO1 TNFAIP2 SNRPG NDUFA13 DPP7 UQCR10 CLIC1 PSMA6 PPP1R15B EVI2A TOMM5 ARL6IP1 MYL12B PDIA3 TIGAR UBXN1 SH3BP5 HERC2 STAT3 PTPN1 KDM6B TSPAN3 SPRR1B CXCL16 CCL17 CAPG ALDOA AKR7A2 COX5A PER1 SLC66A3 CCDC50 LYPD3 TMEM160 TPM4 ASAP1 CD300C UBE2D2 CIMAP1B RILPL2 PLAUR PSTPIP1 PWP1 STK38 PPIF KTN1 SUPT6H BLTP2 SURF1 UBE2D1 SS18L2 LRP1 GTF3A GK RAC1 CYSTM1 TAMALIN CTNNB1 IFI30 NCF4 COXFA4 TMED9 PLCB2 ADA2 TRAF1 SLC25A19 ICAM1 NFKB2 NCF1 MAGOH OSTC UQCRQ MAP3K8 CKLF CTSC OAZ1 NAMPT SLC2A3 NDUFA11 FCGR2B LAMTOR5 PLBD1 RALA RAB32 EGR1 CEBPB ARHGEF1 NICOL1 JAK1 BBLN SLC25A5 PSMB5 SNRPB HMGB1 POLR2G JUN ATP6V1F NAIP IGSF6 ATP5PB TMEM219 THBD ATP5MG MZT2B PPIA NFE2L2 BRK1 TMX4 PIM3 ETS2 ARL5B RAB18 TIPARP PPP1R15A LYPLA1 FCER1A EEF2 IFNGR2 DGUOK CFL1 CTSH RBM17 PFDN6 IDH2 DUSP23 HSD17B10 SNU13 POLR2K DCTPP1 PSMD1 TMED10 PDLIM2 SOD1 H3-3B MRC1 RASSF5 MRPL52 IDH3G PRDX5 SRSF3 MAT2A MAN2B1 TGFB1 MRPL54 PTGES2 PABPC4 TPRA1 MORF4L1 PSMB4 STAB1 CNPY3 BRD2 SAMSN1 LIMS1 NDUFA6 SPI1 CDKN1A SRP14 FGL2 S100A11 RIPK2 ATP6V1G1 CDC42EP2 SYAP1 COA3 AGPAT2 DYNLT1 GNPTG TRIR RNASET2 SERF2 HNRNPAB METTL26 TXNDC17 MYL12A PTPRC NDUFA2 RAN LILRB2 CTSS RAC2 ELOC FOLR2 TMA7 IL6R PAPSS2 PSMB2 RTN1 SNRPE CLEC10A SOD2 PRR13 NCOR1 RFTN1 CHMP2A CD1C NDUFC2 CYP2S1 PPM1G TNFRSF10B VPS29 NIPSNAP2 PSMA4 SF3B2 NDUFB2 GAS6 VCP ACTR3 C6orf62 HSP90B1 SPCS3 ARHGAP31 NEDD8 INSIG1 KLF3 ENO1 PAK1 MYDGF NHP2 IFITM3 CD164 ZC3HAV1 ITM2B SFT2D1 ANAPC11 SKP1 ATP5PO TPMT OCIAD1 GCA ZNF331 PRDX1 COX6A1 SELENOP MED8 PKM CSF1R MSN SRP9 PNRC2 IL1B RNF144B MKKS CD83 GRINA HINT1 LAPTM4A EIF2AK4 ATP1A1 GNG5 SOCS3 RAB4A SARAF EFCAB14 WASF2 LRMDA TPM3 PGK1 CCL4 SYNGR2 MRPL41 ANXA2 CDK2AP2 LRRFIP1 EEF1D SNX9 KRAS EMD GLIPR2 PSMA1 ARHGAP10 NDUFB9 NR4A1 EIF4B COX7B TMBIM4 TAF10 AHNAK ARL5A TIMP1 GTF3C6 SPG7 COTL1 ARHGDIB ATP6V0E1 LY96 FLNA PIK3R5 ADGRE5 CFP NECTIN2 METTL9 USP48 SLBP BLOC1S1 CRIP2 ATP5MK KLF2 COPE P4HB RNF145 PBDC1 MRPL13 LSM7 UBE2N PTGES3 FNBP4 PFDN5 BLVRB CREM RHOB SELENOT HLA-E CENPX WTAP PITHD1 RRP7A EIF6 SPCS2 TOR3A ADAM15 PFDN2 SELENOF CMTM3 C11orf58 MEF2A CCND3 CNIH1 CD53 RBX1 DNAJC15 GLRX KLF6 HMG20B GOLT1B SEC61G MRPL27 FAAP20 ITGA5 HMGN1 HOOK3 PPP2CA JUNB DCN MARCHF1 PSMA7 DCTN3 AKAP9 EHD4 NUCKS1 BUD31 TRAPPC5 ARHGAP4 SF3B5 S100A6 LSM8 IRF8 ZFAND5 SRRM2 LSM6 MINK1 RNF149 IER3 PRDM1 SEPTIN9 GPR132 CD9 NUTF2 ARF4 DSC2 HSP90AA1 HSPA6 PTGER4 TNFRSF1B BTF3L4 LRRFIP2 EHD1 CTNNBIP1 SSB DDX17 MAP2K3 ANXA11 HNRNPU GLUD1 GADD45B CAP1 NFKBIE RBM3 H4C3 TNFAIP3 CALM3 ZNRD2 GLG1 MRPS34 TMEM60 DDX3X FTH1 SNRPC SMARCB1 MMP12 SENP6 HEXA ENY2 RBM33 METTL21A RNF130 SMAP1 SERPINB9 CD63 PFKFB3 TXNIP S100A10 NOPCHAP1 VAMP3 SEC11A CD302 MAP1LC3B HCLS1 NUMA1 DNAJA1 FTL HSPA1B B2M SAT1 MGST1 NDUFV2 RCSD1 PA2G4 CD163 SNX3 YBX1 EMP1 TPI1 UQCRFS1 CLEC4A JOSD1 CKS2 GAS7 RNF181 CXCL8 NENF SRSF9 TMEM123 DDX3Y SGK1 UVRAG PTGER3 IL6ST SUMO2 SMCHD1 TLN1 FPR3 DOCK8 POLR2A BCL2A1 MCUB NT5C TMBIM6 MCUR1 PTMS NDUFB6 HOOK2 BTAF1 SF3B6 IRF4 CXCL3 RBPJ ATP5F1D CEBPD JUND OTULINL PHB1 ERH PSMD7 PARVB ATP5MC2 PLP2 COX6C HLA-DOA CHCHD5 MRPS12 TMEM208 DEK SNX10 RSRP1 HEXB CCT2 TBCA GUK1 CUTA FAM53C EIF3K MRPL33 POMP CD59 RELL1 NR4A2 HEBP1 LST1 SERP1 CYTH1 STK17B PELI1 NDEL1 PCBP2 HCAR2 CDC42 BLOC1S2 ATP5PD TMEM59 UBL5 FAM50A SEPTIN7 MMP24OS PLTP ZNHIT1 FOSB EIF4E2 PPP1R10 CTSZ RAB31 PFN1 IVNS1ABP CD55 ARPC4 KLF4 RBM47 EDF1 PAXX RALGDS SARNP SULT1A1 ABRACL TACSTD2 SERPINB4 NFKBID NDFIP1 CRTAP PDCD2 ATP5PF CIAO2B ATP5F1C IRF1 BTG3 SH3BGRL3 UBB HLA-DQA2 HSBP1 ATP6V0C SLC25A39 COX16 ANPEP NME1 MRPL15 ACAA1 RAPGEF1 CSRNP1 BCL3 CD47 MNDA FILIP1L MIF EIF3F DIPK2A ELOVL1 H2AZ1 TOMM6 TUBA1C STUB1 TOMM22 C1QBP MTCH2 MICOS13 BLVRA MTSS1 IGFLR1 C1orf162 RGCC SMIM7 FAM162A CYBA AMPD2 PRDX3 PDE4B JPT1 NDUFB3 VAMP8 CDC42EP3 SUCLG1 TYROBP MKNK2 IGFBP7 SNRPB2 NAAA TUBB6 CMTM7 BTG2 TMSB4X POLR2J SNRPF TIMM13 EIF5A GMIP GADD45GIP1 HIGD2A PSME2 TMEM126A MCTS1 STMP1 ACTG1 DUSP2 GNB2 MYL6 MICOS10 REL RNF213 LAMTOR4 MMP19 TIMM8B LIPA SUB1 ARPC1B PPIB PRELID1 DNAJC1 IL13RA1 CSNK2B NDUFS5 CITED2

Column: 41467_2024_46540_MOESM7_ESM.xlsx-DC1-gene_2
Genes (306): EFHD2 PTMS NCF1 QSOX1 CCDC107 PPM1G EIF4A3 CCDC85B RNASE1 LDHA EGR1 FMNL1 OSTC DRAP1 MTCH1 GNAI2 HCAR2 ARL6IP5 PFN1 DBI FPR1 C5AR1 RAC1 CRTAP RELB HNRNPA2B1 NR4A1 PLEKHO1 GADD45GIP1 COTL1 JUND HINT1 TAGLN2 RAB31 AP2A2 CRIP1 ANXA1 CELF1 ATP6V0C BTG1 GFRA2 HSF1 NFKBID MAP2K3 MS4A7 ARL6IP4 DAPP1 MRPL41 C1QC ATP5F1D FAM174C NENF TMED10 ACADVL RNF145 TRAPPC5 BID LIMS1 IFITM1 EMILIN2 CREG1 ANXA11 DUSP1 IFNGR2 TGFBR2 MAF GDI2 KLF3 IVNS1ABP ANTKMT PPDPF CTSC PSAP IL2RG SIRPA PGLS EIF2AK4 DNAJC1 TNFAIP3 SERP1 NICOL1 SGK1 HLA-DQA1 AURKAIP1 FAAP20 NDRG2 COX5B YBX3 TGFB1 MARCKSL1 ASAP1 GLIPR1 SLC27A3 TNFAIP2 CHCHD10 MGST3 NUCLEOLIN SNX3 CTNNBIP1 ACTR3 DAZAP2 FTL ZFP36L2 TSPO LCP1 ITM2B IFI30 NFKBIA CXCR4 NDFIP1 MYH9 IL7R PRDX1 YWHAH RBM25 FKBP8 RAB5IF ALOX15 PAXX ZYX STAB1 FCER1A EHBP1L1 GNAS STUB1 UQCRFS1 COXFA4L3 C1QBP CD1C GAS6 HNRNPA3 LGMN BZW1 CMTM3 EEF2 FAM50A HSPD1 CHLSN DBNDD2 BTG2 RNASET2 RGS10 CXCL3 NIBAN1 C1QB NPM1 HSPA6 PYCARD RGCC GRB2 NT5C NFKBIZ HSP90B1 CXCL2 SPINT2 CAP1 SF3B2 MARCKS MLEC NDUFS6 MCUR1 HSPA8 BLVRB TMEM160 MCL1 DNAJA1 PPT1 HMGN1 YBX1 RAP2B CD53 CYC1 PLTP KLF4 KCNK6 PRKCD NAPRT TRIR MMP24OS IRF1 MS4A6A PIM3 MRPS34 SSR1 CTSZ BRI3 PPP1R15B NOP53 LYZ ADAP2 KLF2 FTH1 GRSF1 MTDH CMTM7 CYBA C1QA HSP90AB1 HSPA5 CANX IDH2 CLTB PPM1M BAG1 VSIG4 HSP90AA1 SURF1 CD14 RSRP1 MAFB CISD3 CXCL8 SYNGR2 IL1RN HLA-DRB1 SDF2L1 PCBP1 CAPNS1 SRRM2 METRNL XBP1 CST3 ARHGAP4 H2AZ1 NONO CEBPD MYLIP PEA15 NACA GLUD1 CAMK1 GNB2 PRELID1 TPM4 HSPA1B CFD F13A1 FXYD5 PDCD2 AGPAT2 PNRC1 TYMP MBP HSPH1 GUK1 LRRFIP1 C1orf162 TSC22D3 RANBP1 CASP1 DPP7 CST7 CD300E AP1S2 NDUFAF8 SQSTM1 DUSP2 RHOB HOMER2 SMU1 PLSCR1 CAMK1D ETV6 COX5A YWHAZ SOCS3 HSPA1A MSRA HLA-DRB5 EZR CD59 IER3 TACSTD2 PTGES2 JTB MZT2A PKIB JUNB LTC4S ID3 PKM RNF130 CSTA TMEM165 HADHA SRSF9 H2AZ2 PTPRC CALM2 PARVB CALHM6 CDC42 HNRNPA1 SH2B3 CD9 MAFF GTF2B ADAM15 HLA-DQA2 MZT2B ARHGAP10 MCTP1 KTN1 BCL3 TLE5 KLF6

Column: 41467_2024_46540_MOESM7_ESM.xlsx-DC1-gene_3
Genes (406): IGSF6 OAZ1 ZFP36 RGS1 GTF2A2 MS4A6A LAMTOR4 LAMTOR2 FOS CLEC4A NAAA COX6C PFDN2 SAMHD1 SERPINB9 JPT1 LSM3 ETV3 YWHAG GNG5 PDIA3 COX7B CDKN1B HLA-DMA MNDA IL7R HSPA1A TRMT112 TBCA SF3B5 HCLS1 ARPC1B CD1E ITM2B S100A10 LGALS1 SF3B6 LYZ MYL12A COX6A1 SAMSN1 HLA-B MRPL33 NR4A3 IL1B PID1 ARL6IP5 NFKBIZ TNFAIP3 NFKBIA EIF4B NUCKS1 GRHPR UQCRH PSMA3 AKAP13 CALML3 UQCRQ PRDX1 HLA-DQA1 TRAPPC1 EZR CYBA SNU13 CALML5 CAPG S100A11 GNAS RGS2 ARPC2 NME1 PSAP SNX6 NDEL1 DNAJC15 NOPCHAP1 PFN1 TOMM6 GAS6 DUSP2 CLIC1 TRAF1 IGFLR1 RALA UBL5 NEDD8 NDUFB3 TXNDC17 CLEC10A IFITM3 GLIPR2 ANXA2 CRIP1 MAF PRELID1 EEF1D LRRFIP1 TMSB4X NDUFA13 CD1C AREG PRR13 SBSN MAP3K8 BANF1 IER3 RBX1 CITED2 EEF2 ATP5MC2 CUTA SELENOT SNRPG HIGD2A DDX17 ATP5F1E PPIA COX8A PFKFB3 RHOC OXSR1 PHPT1 MRPL20 DAPP1 LY96 PDE4B MIF NDUFB7 IFITM2 LAMTOR1 HNRNPU ALDH2 DUSP1 ATF3 BTG3 PABPC1 COX5A VCP ANAPC11 CD69 CD1A EIF5A DYNLL1 ATP5MC1 NDUFS8 FCGR2B CD47 FAU BRK1 ITGA4 CSF2RA SLC2A3 HMGN1 NONO FCER1A GNPTG LMNA NDUFA2 CYTIP PSMB3 EIF3K RASGEF1B VPS29 TSPAN33 ALOX15 SEC61G DOK2 MKKS MICOS10 CRTAP CD59 MRPL54 FILIP1L CD300E LAMTOR5 ATP5MF HOOK2 MARCHF1 HSPA8 RNASEK UBE2L3 FNIP2 HLA-C SH3BGRL3 PFDN5 LSM7 ATP6V0E1 TUBA1B CALM1 BEST1 MYL6 NAMPT ERH CD52 SLC4A7 CTSC CD55 CIAO2A ATP5PD TAMALIN CD63 TMA7 ZNHIT1 APP LGALS3 TET2 RTN4 STMP1 PSMB1 GPR183 RANBP2 NDUFS5 ELOB COX7A2 NR4A1 POLR2L COX6B1 VEGFA GMFG UBB ACP5 TXNIP NPC2 MYL12B SPINT2 MCL1 FTL CST3 PSMA6 CCL17 AMPD2 BAX CD83 MRPL51 CD1B NOP10 TYROBP EIF4G1 COXFA4 ARHGAP18 AHNAK KDM6B NUP98 POLR2G HCST ATP5MG IVNS1ABP PNRC1 SUB1 RHOG ATP5MK ATP5MJ MSN TMBIM4 TIPARP ELOC ARF5 PEA15 RNF149 KRTCAP2 PRDX5 S100A4 SERPINB5 RBPJ MXD1 INSIG1 FOSB PLP2 RSRP1 MYH9 DDX5 CAPNS1 UBA52 H1-4 LSM6 TALDO1 DRAP1 MARCKS NDUFB2 S100A6 ACAA1 CKLF ANP32B RAB11FIP1 HSPE1 UQCR10 MGST3 PLAUR RAN CD74 WDR83OS GLRX ACTG1 ARL6IP1 CKS2 PSMA7 ARPC3 UQCR11 GRB2 ENY2 JUNB PLBD1 PFKP S100B IL1RN VAMP8 SRP14 C1QC MMP12 RNASE6 SELENOW ZC3HAV1 BLVRB CD44 CSTB TMEM50A REEP5 HSBP1 TMSB10 ALOX5 CRIP2 POMP REL NDUFA11 B2M HSPB1 TIMM17A DDT FKBP1A RNF181 MAP1LC3B TOB1 CACUL1 NUCLEOLIN AIF1 FCER1G TXN LIPA HMOX1 TAF15 RNASE1 NDUFC2 FUOM BLOC1S1 DAD1 NFE2L2 SERP1 SUMO2 FIS1 RASSF5 SF3A1 IQGAP1 HLA-DRB5 ATP5MC3 CD302 RNH1 AP2S1 PPP1CA CFL1 SPI1 CALM2 C1QB NDUFV2 PPIF ARPC5 QPCT PRDM1 CSNK2B BLVRA PSMA2 PTPN1 CIB1 BHLHE40 LCP1 DNAJA1 VAMP5 C1orf54 ATP6V1F GSTP1 IL1R2 DGUOK HSPA1B SLC27A3 NR4A2 ZFP36L1 TNFRSF1B SGK1 LRRFIP2 C1QA MGST1 ATP5PF SEC61B H2AZ1 CXCL16 SERF2 SELENOH ATP6V1G1 C1orf162 HCAR2 SPRR1B EMP3 LIMS1 FTH1 NDUFA6 SSR4 CYP2S1
